Source: Rummagene, which extracts columns of genes from supplementary tables. Genes are given as human symbols even where the study used another organism, and not in the table's order.

Genes (5): C2 C3 C5 C6 C7
Column: 41598_2022_Article_16540.nxml--Unnamed_4
Caption: interactions between the ligand (GalUA, MES, or ΔtriGalUA) and SPH1118 were summarized (Tables 2, **3**)  Interactions in SPH1118/2 × MES between SPH1118 and MESDistance (Å)3.2C2C3C5C6C7C8MES2

Paper: PMC9314435
